Paper: PMC9860500
Gene lists read by software from the paper's tables and supplementary files (Rummagene). Names were converted to human gene symbols, whatever the organism studied; row order is not kept.

Column: mmc3.docx-2-Genes
Caption: Table S3
Genes (9): CUL4B RNF152 CXXC5 CD274 GSK3B MTA1 FAS GAPDH TSC1

Column: mmc1.xlsx-mass_spectrometry_analysis-Supplementary_table_1
Caption: Table S1
Genes (13): HDAC2 CHD4 CXXC5 XRCC5 CUL4B MTA2 KRT1 DDB1 MTA1 HBA1 MSN YBX1 RBBP4
